Paper: PMC4354978
Gene lists read by software from the paper's tables and supplementary files (Rummagene). Names were converted to human gene symbols, whatever the organism studied; row order is not kept.

Column: 13287_2014_412_MOESM3_ESM.docx-0-Symbol
Caption: a different set of experiments. The Mouse Insulin Signaling Pathway RT2 Profiler PCR array (PAMM-0**3**)  Additional file 3: Genes analyzed by the cell cycle pathway polymerase chain reaction (PCR) array. (DOCX 119 KB)
Genes (89): ABL1 ACTB ANAPC2 ANAPC4 ATM ATR B2M BAX BCCIP BCL2 BIRC5 BRCA1 BRCA2 CCNB1 CCNB2 CCNC CCND1 CCND2 CCNE1 CCNF CCNG1 CCNG2 CCNH CCNT1 CCNT2 CDC16 CDC20 CDC34 CDK1 CDK2 CDK4 CDK5R1 CDK5RAP1 CDK6 CDK7 CDK8 CDKN1A CDKN1B CDKN2A CDKN2B CDKN3 CHEK1 CHEK2 CKS1B CKS2 CUL1 CUL2 CUL3 DDX11 DIRAS3 DNM2 E2F4 GADD45A GAPDH GTF2H1 GTSE1 HERC5 HPRT1 HUS1 KNTC1 KPNA2 MAD2L1 MAD2L2 MCM2 MCM3 MCM4 MCM5 MKI67 MNAT1 MRE11 NBN PCNA RAD1 RAD17 RAD51 RAD9A RB1 RBBP8 RBL1 RBL2 RPA3 RPL13A SERTAD1 SKP2 SUMO1 TFDP1 TFDP2 TP53 UBA1
